Paper: PMC9490268
Source: Rummagene, which extracts columns of genes from supplementary tables. Genes are given as human symbols even where the study used another organism, and not in the table's order.

Column: fmed-09-959348.nxml--Substances_Secretome
Caption: growth factors (TGF-β1, b-FGF), extracellular matrix proteins (MMP2, MMP9) and the angiogenesis stimulant (VEGFA) (**Table 1**)  Summarized list of the crucial autophagy-dependent secretome and inflammatory mediator in TMETGF-β1β-FGFMMP2MMP9VEGFAIFN-γCXCL9CXCL10CXCL11
Genes (6): CXCL10, CXCL11, CXCL9, MMP2, MMP9, VEGFA
